Paper: PMC7647984 (part 4 of 6)
Gene lists read by software from the paper's tables and supplementary files (Rummagene). Names were converted to human gene symbols, whatever the organism studied; row order is not kept.

Column: 13238_2020_740_MOESM2_ESM.xlsx-Skin-Gene_Symbol
Caption: Supplementary material 2 (XLSX 1913 kb)
Genes (1613): CHN1 SPON1 GPR65 SIDT1 SUSD3 P4HA3 CPVL TNNI2 TGM4 IL9R NOD2 MACC1 KRT12 CAVIN4 MYEOV DEUP1 NEURL3 GPR37L1 GDPD2 JAKMIP1 TMEM176B FAR2 MYOZ3 C1orf21 FBXO41 NREP CXCL1 STAG3 TYMS MYBPH PPP1R14C FMOD GZMA PGF CYP26A1 PKLR SVIL FABP7 TBX2 MC1R COL2A1 PF4V1 TCF21 ZBP1 NXPH3 CD247 C1QC NGEF CALML3 STAT4 CARD11 OSBPL3 MYL10 DRD2 MSC TOX TIGAR KRT10 F2RL2 PTPRCAP SP5 MXRA5 HS3ST2 DEFB1 IL12RB1 RASD2 TMC8 KCNA7 FOXM1 ATP2B3 HS3ST3B1 GPT RIMS2 CXCL10 P2RY13 ISL1 KIF5C SLC29A2 SORCS2 PARD6G RASL11B FAM194C TP73 SLC26A9 KCNC4 TNNC2 GADD45A CDKN2B LCN2 SIT1 FAM178B PTGS2 BIRC3 GDPD3 FAM3D VAT1L ANXA10 SLC36A2 IL21R KRT23 TMEM79 NDRG2 GPR158 SHANK1 GRB7 LBP ITGB8 ANK3 TNNT1 ZNF185 TNC TEKTL1 PRRG4 CADM4 INHBA PHOSPHO1 PCDHB12 CFAP73 PARM1 SLC34A3 KCNMA1 ARPP21 TASL CST6 RASSF2 LTF TAFA1 FAM78A GSDMC NCMAP GPR15LG P2RY10 CWH43 MPPED1 ZIC2 SMCO4 TSPAN33 ITGB4 TUNAR PDZK1IP1 ANO1 ARHGAP9 CEACAM19 TPM2 CD300A TNNC1 B3GNT5 IL1A TRNP1 RGS1 LMOD2 PI3 IER3 DTX4 MATN3 GARIN1B FAAH2 TAGLN PLXDC2 TCAP CD300LF RUNX3 SPINK7 LY6G6C RYR1 SLC37A1 PRSS27 SHISA4 DCDC2 GRXCR2 WFIKKN1 EGR2 RGS4 HSD17B2 ACAN RTP4 EGR4 ACHE MYH4 KIAA1549L OR51E2 PVALB GAPDH MYBPC3 IGFL4 CATSPER1 CASQ2 EFNA3 ZFP36 NLRP10 KCNJ11 AQP5 KLC3 PLA2G4F PFKM ITIH4 ERBB3 GRM8 ORAI1 CD28 UBE2L6 EPHA3 TH SLC16A13 CHRNG TRIM69 XKR4 ADD2 SH2D1A DCLK3 COX6A2 FA2H KCNJ2 ADAM19 CCDC8 SULF2 FOS LIF CLDN1 FGFR4 GREB1L IL18 AIM2 FZD2 ARMC12 SCNN1B CHRND RTN2 CCL5 DOK5 PKIA DRAM1 WT1 ATP10B TRIM29 RCN3 SNCA ASB2 AKAP6 PITX1 HAL EHF EGLN3 PTPRN ITPRID1 GFAP ZC3H12A ACP3 SDK2 SMTNL1 SLCO2A1 SLC16A3 PHYHIP SLC28A3 ABCG4 PRL CXCL11 H2BC18 IL7R PDE10A NFAM1 NFE2L3 TNNT3 PTP4A1 ATP6V0A4 SEMA4B MOBP PARVG PROK2 H2AC7 ISG15 SLC8A2 TMEM130 ALPK2 FAT2 BICDL2 SOWAHD PRKCB SLC13A5 HHIPL1 SHD COL8A1 UBE2T ADAM12 CFAP46 EBI3 MYH1 CCL27 SLC12A8 MRAP2 IGSF1 KHDRBS3 SLC45A4 ELOVL2 DNAH11 SYNPO2L CXCR4 BNIP5 ADGRB3 GZMB STAP2 PLPPR3 PLA2G3 REEP4 CCER2 SPNS3 MGP GJA3 MPZ OVOL2 SPRED3 TMEM40 TMEM156 NGFR ASB11 ADGB ALDH1A2 NECAB1 CMTM5 TBC1D2 CACNA1B MYH6 CD96 PDLIM7 SLC44A3 TSTD1 SERPINA9 PAEP PAX1 CD226 CORO6 TESPA1 ZBTB7C FBP2 TRAT1 ZP2 SH3BGR IL36R COL9A1 ADAM28 TRIM63 IRX6 KLK6 AURKC CTSC NRAP P2RY2 ART1 CRMP1 LCP2 HOXC10 KCTD15 CFAP300 RESP18 CHST6 RBFOX1 LTB SLC34A2 SYNPO2 HHATL ITGB7 UGT3A1 PLIN3 ASB15 F3 ALDH3B2 PGLYRP4 SPRR4 EGFL6 LAIR1 SH2D2A CHSY3 PLCH2 EPHA8 NOS1 MAP3K9 PLS1 MYOM2 IL22RA1 B3GNT7 ODAPH RIMBP2 TRIM71 FOXD3 SIX1 TRPM6 SLC9A7 SLC5A10 NUAK2 FAM110C ALPK3 CNNM1 RAI14 SRL ABHD17C PCSK1N ADAMTS20 TRIM14 SH2D5 RSPO2 CLIC3 KLHL41 MYOT CLEC12A ASPHD2 SOX15 LGALS4 ANXA9 EFCAB8 PKD2L2 TMEM102 IGSF21 KRT80 RGR NRXN1 INAVA SBSN SLCO3A1 PLPP2 USH2A CLC CLEC5A TLR7 ITK MALL CIMAP1D CD3G APOBEC3C GDF11 MACROD1 ATP1A4 BLK IL1B A2ML1 CIITA CNKSR1 TRIM46 TEX11 ASB12 FOXI3 BHMT CDH10 NOX4 MYBL2 APOBEC2 CNTN4 POPDC2 PPFIA3 NCAM1 FAM184A HLA-DOA NEFM TMPRSS11D PLEK2 NECTIN4 ESRRB BBOX1 PPM1J PTPRT VRTN DBX1 APOBEC3F KLK10 EYA4 OSBPL6 TUBA4A CSF3R CDCP1 UBASH3A SPTSSB KLF5 CA14 CLEC2D HSPB1 IGFN1 MAG SACK1A SLC7A4 COQ10A TMEM154 SGPP2 GPX2 FAIM2 TNFSF18 IGSF11 CARD9 CDH3 LPAR2 COL17A1 C12orf75 GRAMD2A BRINP1 SPP2 CLCA2 FGF4 SYCP2L IGFL1 NEURL1 ADGRE1 AVP NCF4 GAL3ST1 RCSD1 ARL4C HLA-DRA PRSS35 BATF MYO16 NALCN MRLN IL1RN MYH3 SLC7A5 MCHR2 GRAP2 MARVELD2 CHRNA10 RRAD MS4A4A OASL COL12A1 LMTK1 C1orf162 SIX4 TTC22 RBP5 REG1B IL2RB GRIP1 SYT12 SYT8 MROH5 SERTAD4 CYP4F22 MMP9 KLK1 SIRPG MPZL2 GPRC5C CXCL9 GPR35 ART4 CCN4 WAS NEFH SFRP2 ISM2 SLC39A2 CATSPER4 INSC LMOD3 GALNT5 DAB1 KY PLA2G2A ARSF MPEG1 SSTR5 ENTREP2 ABCC4 WFIKKN2 PNPLA5 DGKI BIN2 CACNA1S CCL1 STYK1 SLITRK1 SYT11 MYF6 FHL3 SLIT2 LDLRAD4 CD27 OCLN SCNN1G CCN2 RNF186 GNGT2 MEX3A LAD1 RELT DAPP1 PTP4A3 ATP2C2 IL36A PVRIG DNAH7 OLR1 FAS SOSTDC1 S100A9 DYRK1B PTK6 POSTN OSM MFSD2A NXN OTX1 CA3 STAC3 ALOX15B RPRML CYP2C18 RAB27B CD300LD C1QA PADI2 PCDH8 TNFRSF8 GPR176 SPTBN2 PGAP4 SGCA LCP1 F2RL1 P2RX6 ADAMTS17 LST1 EDIL3 CORO2A BCAS1 TMEM95 BIRC7 TRIM54 SCN7A LSR NPNT MB NSG1 FRAS1 PLLP RIPOR3 TEAD4 DRC11 ZBED2 SFTPD NRIP3 MNDA HS3ST3A1 ANKRD6 TMEM196 DUSP29 MMP1 SYTL1 PCDH10 GJD3 TRHR DHRS7C BBC3 OLFM2 KCNT1 KCNJ15 LRAT CDKN1A LGR6 BIRC5 SLC16A6 CNKSR2 LRRC30 IL17RE DUSP26 POU2F2 CHP2 GNAO1 TPM4 GPR171 LIPM SECTM1 KRT1 MCEMP1 C5orf46 ANKRD2 SDR16C5 SLC8A3 RPS6KA1 GPR160 CNN1 ADTRP H2AC25 CASP14 CXCR3 CDC42BPG BCL2A1 GRIN2D CLIC6 CHI3L1 NRTN MMP25 LRRC39 AWAT1 MYOZ1 RAB31 HTR1B RASGEF1A ZNF530 MCTP2 SV2C PLAAT1 TMPRSS11F LRRC15 SOX12 FAM163A GFY HAVCR2 SRPK3 SH3RF2 C6orf15 JPH2 MYOZ2 BEAN1 CALHM5 SERPINB5 MMP7 TMEM229A RHOH CLIP3 FCGR1A AQP3 SPINT2 GRIK2 CAMP HGF H2BC26 ROPN1B GLDC MYOM3 EPHB3 EMID1 RRAGD FGF11 COMP PRR15L HCST P2RY1 ASPN MYH7 IL23R KIF26B DOCK5 CDK5R1 EEF1B2 RPS19 GRHL3 KRT15 ANKRD37 HSPA4L ELL3 PCP4 HRC NLGN4Y PKIB COL10A1 SPI1 SLAMF7 SPATA22 SLA NDST3 SERPINB12 NNMT SLURP1 NXPH2 NHSL3 KLHL40 KCNS3 ACE2 RASAL1 CCL22 LBH PDE1C GDF3 LRFN5 ACSBG1 DLG2 PLEKHH1 IFFO2 HOXD10 SLC2A5 IFNLR1 PIANP MFAP3L BEST3 HJV ACTA2 SBSPON ARHGAP40 MYH13 CLIP4 DPRX PSMB8 OLFM3 CD74 DYTN HLA-DQA1 SACK1B CRABP2 LPXN MAP3K7CL PAX5 ASB5 ABTB3 PAPPA DMKN RPP25 ST6GAL2 RTN4RL2 NRN1 TM4SF4 PEAK3 CXCL13 AJUBA MORN3 CGA SMOC2 SERPINA3 ATP2B2 TMEM151B ABRA KRTDAP OBSCN MEGF6 RPL3L LY6D REEP2 REG1A CDH1 TMPRSS13 EPS8L2 ADA2 SLC35F1 PCP2 CERS3 HSPB8 CNTN6 EPYC JAML TRABD2A ZNF365 KNDC1 DENND1C ANO5 CEACAM4 ADGRF4 PROM2 CADM2 SNAI2 RBM38 SACK1F DDB2 LYPD2 PLAAT4 DKK1 RAPSN WNT4 FOXC1 GIPC2 HCLS1 CLEC11A KANK4 NTF4 S100A14 YIPF7 CTLA4 MMP13 GMIP STAP1 KLRF2 KLK8 KCNG1 NCCRP1 CTSV SCN4A ALKAL1 HTR2B RNF225 FAM167A MYOM1 TCF19 SLC26A4 NLRP6 SYT14 PRSS57 DOCK10 SNX20 MROH6 USH1C LILRA5 ATF3 RPL7A IFI6 TFCP2L1 SLC6A14 RBP1 PERP C1orf210 KIAA1755 MGAM PGLYRP3 SLC14A2 RARRES1 SEZ6 FOXJ1 MYL11 SDC1 MMP17 VSIG1 MLIP CCND1 SALL4 TPRG1 COL11A1 TREM2 LIMD2 KBTBD12 LAT2 IQCJ-SCHIP1 RDH12 MYL4 LBX1 PTK7 SDR9C7 SMIM29 RAB11FIP4 SACK1C PAX3 FLRT2 DDIT4L AK5 FITM1 AGT CD69 SLAMF1 HCK ST14 KLK5 RAB38 PAX7 ADRB3 SEMA5A KLRG2 ATP1B1 GATA6 FMO1 MYO1D TNS4 TREML1 MYRF VWA7 MREG MSTN GCA FFAR2 PSMB9 CDC50B HLA-DPB1 GRIK4 PGPEP1L VASH2 RAB25 LTBP2 ARTN CLDN4 RTN1 CRB3 SERPINE2 MYOD1 TACSTD2 EYA2 CRTAM COL8A2 LYPD6B TP63 DSP GJB4 RUNX1 PTGS1 ACER1 CRHR2 DEF6 GDNF TENM3 KRT77 KRT14 CMYA5 SEPTIN1 TMEM51 ACTC1 CDH15 SCN3A CDT1 RASSF7 SYPL2 UNC93A MYOG ESRRG ASGR1 FAM9C HLA-DRB1 CRLF1 NIPAL4 PPP1R1B TFAP2A MYL6B KRT4 PHYHIPL LDB3 BPIFA1 ATP12A KHDC1L C8G SMIM5 CD207 PAX9 KLK14 CCL21 SLAMF8 CD8A SCN5A TTK FUT3 DUSP1 CCR3 C1QL1 PHLDA2 MZB1 NMRK2 GPR157 LRATD1 MUSK KRT5 CA2 CSRP3 EVPL EPHB6 POU2F3 PPP1R27 RHBDL2 ACAP1 DRD1 SHISA3 GJB5 DHH NEB E2F8 ELMO3 APOBEC3G ZMYND15 PSD P2RY6 RUNX2 MICAL2 RARB GPR55 PROX1 MS4A6A SYN1 IRF6 PMP2 ARX GRIA2 KCNC1 ADAMTS8 IL34 RASGRP1 CLEC3A CDH11 RPTN LRRN1 ADM5 L1CAM THSD4 SLITRK6 TTN PYCARD CDH4 BCL11B BHLHE40 MBP SLC2A1 SEMA7A KMO RGS16 SLC4A8 BRME1 NTRK3 VAMP8 TGM1 DUSP9 FOXC2 CAMK4 CHEK2 ADAMTS6 MOGAT2 SCX SLC5A1 CACNA1C BCL11A SORCS1 SIRPB2 C1orf116 ITGB6 NPY CD3E KCNF1 MIXL1 TMPRSS11A GPR68 ITM2C CXCR6 PTPRQ TLR1 MAP6D1 MAPK12 ADCYAP1 MN1 NEFL LHFPL3 CACNB4 TTC39A EEIG1 AMPD1 EEF1A2 C4orf54 LRRTM4 GNG8 MYLK2 TACC2 HPCAL4 WFDC1 EMILIN3 THBS2 EGFLAM PHYHD1 PNOC PLEKHA6 UGT1A8 JSRP1 ZGLP1 KCNK7 ACTN3 FGF13 FGFR3 LCTL DRC5 BMPR1B TMEM200C BGN ADAMTS3 ENDOU FSD1 SPEGNB IL17F IL7 LTB4R2 ATP2A1 PKP1 NCF2 KCNQ5 CAV3 RSPO3 KCNK17 C17orf107 KLHL38 CDHR1 NTRK1 YBX3 PAK6 AQP9 ZMAT3 UPK1A XAGE5 TRIM7 CLEC2B CDH2 XIRP2 ANO7 FHL2 SHISAL1 GASK1B GLOD5 PODNL1 TMEM38A FN1 CAMK2N2 RORC CARD18 RHO FOLR1 WNT16 FBLIM1 PLA2G4E RGS7BP CLEC4D NMU CD48 GSG1L CD5 ISLR2 PLEKHS1 LY86 NFASC CDH19 MYLK3 IL37 LTA SPINK5 PRSS8 TNFSF15 LY9 CYTL1 CTHRC1 WFDC5 SLC6A20 SCNN1A ASCL2 RIPK4 SLC15A1 MKRN2OS C1QTNF12 CASQ1 THBS4 RAC2 TNNI1 TEKT5 BSPRY NRG1 SHISA9 KCNG3 GRIA1 CD101 CCL8 DSC3 PRTG GAL CACNB1 SHC4 PPDPFL VIPR2 RAB3D FBXL16 GPSM3 IL22 MMP3 NDST4 TNIK DSC2 GRID2IP PLCXD3 ITGA8 LOXL1 FRMPD3 GNG4 TMOD4 NECTIN1 SLC6A11 SULT2B1 EPHX3 EVA1A CXCL6 ART3 CAND2 DDR1 MYOCD ABRACL CXADR CYTH4 DNASE1L1 MAB21L3 KLHL30 NOG IL22RA2 CRABP1 IGFBP7 CCL20 CCR5 PSD2 OXT LASP1NB COL4A3 GTSF1 RIN1 PTPRZ1 JCHAIN SCNN1D CEMIP PCDH1 TMEM45B SPEG MAP7 COX6B2 ENTPD8 ARHGAP36 PPP1R13L NRXN3 BAX TRIM72 TMEM59L KRTCAP3 ETV4 SFRP5 CD177 LRRTM1 MS4A7 CHRNA1 TNFRSF11B COL23A1 SPTB KRT79 NKAIN4 CHST11 MCM5 CXCL17 ELF3 MYPN ADCY2 CAPN14 CORO1A GGN ASPRV1 IL36G CXCL16 MARVELD3 CASP12 TMEM52 PLK2 MYLK4 E2F7 HOXA11 TREML2 ABLIM2 KRT16 CYSRT1 CSTB SLC35F3 VMO1 CHRDL2 HMGCS2 FHDC1 UNC45B SERPINA12 TLR10 SPATA31F1 CD164L2 DRC12 AREG MAB21L4 PRX TXLNB COBL UTS2R B4GALNT1 KCNN2 SLC28A1 NPAS2 RASSF10 COL20A1 KCNA2 ARL4D ANO4 TLCD3A ANKRD1 SOX2 TREM1 HSPB7 C4BPA NEBL OPRK1 TNFSF11 MYF5 IL33 ZNF831 ACTN2 PNPLA1 CAMK2B SEZ6L PNLIPRP3 ADAP2 CRYM PRSS22 HTR2C ANO9 IL6 LGI2 CCR2 RHBDF2 GRIN2A LPO YOD1 CCL23 ENO3 SASH3 SACK1G TC2N ZNF843 SLC38A4 S100A8 MSS51 RGS20 SLC37A2 TRPM8 HLA-DPA1 CACNG1 PPP2R2B SLCO2B1 TMEM190 KCNE4 MAPK4 CX3CR1 KLK12 MEGF10 ABCA12 CACNG6 VGLL2 CSTA MYBPC1 COL28A1 RAC3 TIMP1 NAT1 NES CXCR1 GZMK KCNK10 PITX2 DLK2 WNT3 GEM TMEM145 ARRDC4 CNTNAP2 SRD5A1 ITGAD VIP NPFFR2 SOWAHA CSF2RB PDE4D ANK1 AMH CAMK2A CKM CPA4 SFRP4 CNMD MYH8 ATP6V1C2 AIF1 ZC3H12D TFAP2C GALNT6 EPS8L1 SERPINA1 JUNB MDK AGAP2 KCND3 DLX5 AQP4 ARSL RUBCNL UCP3 WFDC2 COLEC11 SMPX BMERB1 IL1R2 NXPH4 EPHA4 RAPGEFL1 PERM1 SMYD1 FGF6 PHKG1 LOXL2 CD3D LRRC38 TRIM67 MYO18B SYNPO CYB5R1 AEBP1 CHI3L2 CALHM6 KDF1 PROM1 SCN1B TNN GCGR CCL11 CALHM3 SEMA4A XIRP1 ITGB1BP2 PCDH15 CYP1A1 HTR7 PTN GNA15 IL17B L1TD1 SFN GXYLT2 GPR183 BPIFC ARHGEF16 CCN1 RSPO1 SOX10 TNNT2 MYBPC2 PPP1R3A SLPI SAMD3 SLA2 GAS6 CDH8 DES C1QB PLAC8 SAMD10 ART5 CD33 MYADML2 LYPD5 LRG1 CDSN NKX3-2 DOK7 DRP2 RAB15 EPHA1 PENK HAPLN3 WIPF3 ACTA1 TRDN SLC19A3 KLHL34 RPL22L1 SHCBP1 SLC9A3 UPK3A IMPA2 TYROBP BNIPL KCNMB1 CD2 FKBP11 MOXD1 HOXA10 TMEM266 CBLC EBF4 MYL2 KLK11 TEX50 RAMP1 KIAA2012 C19orf47 RRM2 SNORC KCTD4 IER5L PITX3 RASAL3 ELOVL7 PRSS55 APOBEC3H FBN2 SPRR2G IL1RAPL1 SDCBP2 LAMA1 PIK3C2G RNF39 HOXA9 ERP27 CHRNA9 COL4A4 POF1B ARHGDIG ZNF385B FOXQ1 ACY3 SERPINA5 COL4A6 WNT3A JUP MYL1 SMPD3 DMRTB1 PLA2G4C RFLNA NDP SPTLC3 TMEM200A FAM81A PLA2G4D ADAM23 GSDMA CEP55 TIGIT ASB16 SEC14L5 PTPN7 CD80 LCE1A RASSF6 MAL ETV7 DOK3 COL26A1 TGFB3

Column: 13238_2020_740_MOESM2_ESM.xlsx-Skin-Gene
Caption: Supplementary material 2 (XLSX 1913 kb)
Genes (1589): ESRRB CA14 SPI1 LGALS4 LMTK1 ANO4 TBC1D2 TH SPINK7 IL1R2 ORAI1 CEACAM19 ENTREP2 TAGLN ARX IER5L NEBL ADGRE1 RELT CYP26A1 NECAB1 NDP RHBDL2 FAR2 KCNQ5 DGKI RCSD1 RGS1 TFCP2L1 GZMB TRNP1 CHST6 NEFH TBX2 THSD4 REG1A SPNS3 TEX11 SLC26A4 TRIM54 DDIT4L ARL4D FGFR3 LIPM SOWAHA PLAC8 PLCH2 CDKN2B PLA2G4C MSTN FOS IGFL1 PPP2R2B JCHAIN HSD17B2 SERTAD4 CAMK2B IFI6 KNDC1 PAEP RTN1 CCDC8 TUNAR IMPA2 ART1 ART5 AURKC MS4A6A GPR35 KCNJ2 EGLN3 SLC6A20 PEAK3 MYL10 GPR68 CXCL16 NCAM1 TXLNB TMOD4 C1orf210 CYP4F22 S100A9 CCR5 CAMP KLHL34 PAX3 EVI2A SIX1 OSM UNC93A COL12A1 C1orf21 DAB1 TASL CKM SLC15A1 SNCA P2RY13 CCN2 ABLIM2 RAB31 AKAP6 TP63 RHO ACTN3 CDSN KRABD1 RCN3 PHYHIPL SOWAHD C19orf33 ENDOU SACK1C CD3D IL1B PCDH1 PTK6 IL36G TRAT1 LAT2 FGF4 ARSL SDC1 OR51E2 GRM8 ASB5 GLDC ALOX15B DOK3 SHANK1 MUSK GCGR L1TD1 CAV3 CYTH4 CD207 KCNT1 MYOM2 CAMK2A IL21R FOXM1 KCND3 CNKSR1 ITGB7 MPEG1 KCNMB1 EGFL6 SDCBP2 SACK1F PRX NMRK2 PAX9 BCL2L10 LDLRAD4 RYR1 C1QTNF12 APELA MYH13 RGS7BP ASGR1 GPR160 SCN4A SH2D1A C5orf46 IL36R KCNK17 PMP2 MATN3 CA3 HOXA10 SHISAL1 RPS6KA1 FBXL16 ZNF365 CGN ART3 GARIN1B CCL23 ISM2 SLAMF1 BCL11A COL8A1 SPRR4 SYT11 KIF5C PYCARD EPHA4 ZFP36 DPRX SCN7A KIAA2012 SLURP1 HAL SNORC KRTDAP NEFM CGA SPON1 HCST CD69 LAD1 BGN HS3ST2 DNAH7 GAL3ST1 CRABP1 ACY3 ARHGAP40 TTC39A PPDPFL RPS19 LYPD5 ADAMTS20 COL11A1 GPR15LG ITPRID1 GREB1L SYTL1 SOSTDC1 SACK1B SCNN1D P2RY6 APOBEC3C GRID2IP B3GNT5 RASAL3 GJB5 TMEM156 SULT2B1 LRFN5 FOXC1 ARPP21 DRC5 TMEM200A MACC1 NTF4 ATP2A1 SOX2 RNF39 AIF1 COL28A1 HMGCS2 STAP2 MYL1 TNFSF11 SOX12 C1QL1 GAPDH SLITRK6 H2AC25 KY LRATD1 BCAS1 ACTN2 COL23A1 SORCS1 E2F7 SH3RF2 KIAA1755 LRRTM4 SAMD10 PIANP USH1C RIMBP2 PLK2 SCNN1G PARM1 ARHGAP9 CD80 EMID1 MAB21L3 REG1B MARVELD2 FAIM2 SLC37A1 OSBPL3 TREM1 LCN2 PODNL1 XIRP1 ANXA10 LGR6 NAT1 BCL11B VASH2 CDC50B MBP ESRRG DDR1 PTPRT NUAK2 LPAR2 RHOH TCF19 IGSF1 HAPLN3 CSTB RASSF6 KRTCAP3 NCF4 SPEG TMPRSS11F CLIP4 TNNT1 FAT2 PLA2G3 PERM1 KLK5 STAG3 EVA1A FHL2 E2F8 PLLP GRIN2D FAM163A CD101 CD96 COX6B2 TIGIT ZIC2 PKIB POPDC2 KLHL30 EEF1B2 HS3ST3B1 PNOC DCDC2 JAML TEKTL1 NECTIN1 SMCO4 PRSS55 VAMP8 KLK14 KRT10 TMEM51 BPIFA1 IL17RE NDST3 DMKN TMEM190 GSDMC IL23R MMP17 ZBED2 MYF5 RORC JUNB IL22RA1 TIMP1 SLC8A2 SORCS2 MDK KRT16 PRSS8 PKD2L2 PSMB8 CLEC12A ITGA8 BEST3 PERP ANK3 WFDC2 TP73 PDE10A RPRML TMEM40 TMEM176B ANKRD2 SLC26A9 RPP25 RRM2 CHRNA1 DSP CAMK2N2 IL17B GPT GPSM3 H2BC26 SYT12 SLC5A10 SEMA7A MREG ACTC1 EFNA3 SYT14 ERBB3 NMU PITX2 PROM2 NFE2L3 CD2 GADD45A SIRPB2 MYOM1 KRT23 TMEM266 RAB11FIP4 IGFBP7 BCL2A1 RASGRP1 XIRP2 DHH CADM4 PLEKHS1 SVIL SLC14A2 NECTIN4 PPFIA3 PKP1 MAPK12 CNTN4 CRMP1 ELOVL7 CACNG1 CD247 KLK8 APOBEC2 NOD2 SLC8A3 SOX10 BIN2 RUNX3 CXCR1 OLFM3 PCP4 GEM NLRP10 SPTB PLA2G4D NRXN1 RASGEF1A ENTPD8 ZC3H12A MYLK3 SLC7A4 TMEM52 DOK5 PROX1 SCN1B CORO6 ASB2 ZNF185 B4GALNT1 SYPL2 DSC2 TPM2 SLC2A1 MMP13 PENK SYNPO SPTSSB ELF3 ELL3 CCR3 SULF2 TCAP PDE1C TMPRSS11D SHD SPRED3 GALNT6 LY86 MYBPC1 SACK1A FAM9C LASP1NB CD27 PTGS2 CMYA5 PTP4A1 LHFPL3 MAPK4 RARB FAM194C MYRF CALML3 SNX20 SLC28A1 SRPK3 PHOSPHO1 CSTA CORO2A NFASC NTRK3 ACSBG1 SUSD3 AQP4 BNIPL DLK2 EBF4 MOXD1 HSPB7 FBN2 STYK1 CYTL1 FHDC1 MPZ PCDH10 CCND1 C1QB SERPINA5 LST1 SLC19A3 SLITRK1 EGR2 ASB12 TMEM196 SLC9A7 RBM38 PTPRN MMP25 ZNF831 CHSY3 PLS1 MAB21L4 ADCYAP1 RGR IL36A CACNA1C ARHGEF16 TLCD3A BHMT RASAL1 PPP1R27 CCL21 ITGB1BP2 WFIKKN1 GPR176 B3GNT7 NOX4 L1CAM KCNA2 LCP2 LY6G6C GPR65 MYOM3 THBS4 KCNC1 NXPH4 ATP2C2 UTS2R FA2H SMOC2 CYP1A1 KCTD15 GPR183 RESP18 DDB2 AREG UNC45B C4BPA PVALB RIMS2 ABRACL ACP3 CCR2 PFKM KLC3 GNGT2 PHYHD1 FMOD DEUP1 HOXC10 PHLDA2 IQCJ-SCHIP1 CNNM1 EVPL ATP10B KBTBD12 STAT4 AJUBA ADAMTS3 LDB3 IL22RA2 SPP2 CDHR1 TYMS CERS3 UCP3 MLIP GATA6 GPR157 VGLL2 ATP6V0A4 RAPGEFL1 PCDH15 IRF6 PDZK1IP1 P4HA3 RHBDF2 PPP1R14C SPRR2G IL1A NPNT FOXC2 MYOT OVOL2 TCF21 SPATA22 GFAP TYROBP FOXD3 CD28 STAC3 SLAMF8 MYOG KCNN2 CDC42BPG DEFB1 GALNT5 CCER2 HOXA9 TRIM67 UBASH3A CHRNA10 C4orf36 PTN NXN CADM2 COL4A6 INAVA ABCG4 IL2RG CCL8 MOGAT2 TFAP2A NEFL TSPAN33 CCL27 GDF3 MOBP DRD2 ANXA9 KCNK7 CACNB1 ASPRV1 IL34 CLEC5A KRT13 MYL6B HHATL PROK2 CEP55 CDT1 DNASE1L1 SLC6A14 PARVG TRIM63 BIRC3 FAAH2 MYBPC2 SPTBN2 ASCL2 MYL4 RGS4 GAL FFAR2 FHL3 IL37 PPP1R13L PAX5 SLC44A3 ASPN NGFR S100A8 SLC7A5 P2RY2 SERPINB5 TGM4 ARRDC4 SOX15 FSD1 TGFB3 XKR4 PLPPR3 TNC RAB38 SLC36A2 ASB11 STAP1 APOBEC3H TMEM151B CTSC ZMAT3 NKX3-2 CYB5R1 FAM167A SYCP2L ATP6V1C2 MCHR2 VMO1 COL9A1 PRR15L MSC GRIA2 HTR7 TMEM95 WAS ALDH1A2 CD164L2 CDH2 SLC16A6 CNN1 ABTB3 SLC28A3 SIX4 ALPK2 GSDMA SMYD1 CD5 DSC3 SHISA3 KCNJ15 CRB3 KCNK10 PPP1R1B SLC39A2 KCNJ11 CATSPER4 ADAM19 ERP27 HLA-DPB1 TNFSF15 LRRC15 TPM4 TIGAR PTPRZ1 SLC29A2 CCL22 EFCAB8 WNT16 LRG1 MGAM BIRC7 ABCA12 YBX3 ADAMTS8 BHLHE40 RARRES1 SFRP5 KCNMA1 SEMA4B VRTN CLEC4D ASB16 PTPRCAP ISLR2 TRIM71 MYLK2 SLC2A5 C8G EPS8L2 APOBEC3G NEURL3 GIPC2 TMC8 SLPI MNDA VSIG1 SEZ6L KRT5 CD33 MMP9 PPP1R3A PVRIG SH2D2A FAS CRTAM VWA7 MYH7 NRIP3 ACAP1 ANKRD6 ATP2B2 TENM3 PAX1 FAM81A GNAO1 OTX1 VAT1L PGLYRP4 RIPOR3 CARD9 AQP5 PRSS35 KCNA7 ISL1 SCX CFAP73 MYOD1 DLX5 BRME1 MYH3 ZBTB7C INA PCDHB12 DEF6 PCP2 MRLN SLC37A2 DOK7 AEBP1 CHI3L1 TMEM229A GPR55 GRIK2 FBXO41 CCL20 BSPRY CDH10 ALPK3 ANO7 MPPED1 TSTD1 C1orf162 CHST11 MMP7 LAMA1 F2RL2 PROM1 KLF5 TM4SF4 UGT1A9 TACC2 TESPA1 DMRTB1 COL17A1 IL2RB EPHA1 SLAMF7 PNPLA5 CLC CSF3R MAP6D1 KMO FKBP11 LRRC39 NCMAP PCDH8 LTB NSG1 IGSF21 FITM1 SFRP2 KCTD4 HTR2B BMPR1B MCM5 EEIG1 NRXN3 UBE2L6 FAM78A ACAN LYPD2 CAMK4 PDE4D SLC6A11 KRT80 MICAL2 GPR37L1 KLK12 ARHGAP36 MYL2 NTRK1 SRD5A1 RTN4RL2 ANO5 CXCL6 CXCR6 GTSF1 CXCL9 NOG AMPD1 TMEM102 SYNPO2 F2RL1 SMPX PADI2 MACROD1 SBSPON OBSCN MORN3 PNPLA1 GDNF CASP12 FOXI3 BMERB1 HTR2C ANKRD1 CIITA SCNN1A P2RX6 TRIM7 CD300A SEZ6 ZGLP1 SLA2 PRL GRIA1 IL33 ARTN PTK7 MIXL1 CCL5 BPIFC ITGB4 IGFN1 PLEKHH1 CACNA1S ITGAD MYH2 DAPP1 FOLR1 CXCR3 HRC SHISA9 SDK2 TNNC1 LIMD2 RNF186 MCTP2 MMP1 MS4A7 CCN4 SIDT1 ITGB8 TRABD2A IFFO2 SIT1 VIP RBFOX1 ITM2C RASD2 GRXCR2 TNNI1 TREML1 DBX1 MAP7 ASB15 TLR7 TOX NEURL1 RRAGD KRT12 ADAMTS17 JSRP1 KCNF1 HAVCR2 ADM5 NHSL3 GDF11 RASSF10 MYO5B RPL7A NRG1 TNNI2 MKRN2OS CLCA2 BATF RFLNA PLIN3 CD74 KLK13 CLEC2B NCF2 SPATA24 MYBL2 LPXN ATF3 MRAP2 BNIP5 ANO1 SFN FZD2 ADAM12 ANK1 FMO1 CLDN1 SEMA4A KDF1 NIPAL4 ARSF YOD1 VIPR2 GZMA ENO3 RAMP1 FBLIM1 GLOD5 LOXL1 CARD18 GXYLT2 CHRDL2 ITIH4 SYT8 FUT3 GPR158 FOXQ1 NES TRIM29 SASH3 CPVL SHC4 LPO NXPH3 TNFSF18 PTPRQ NEB KLK6 LIF COL8A2 MYBPH ALKAL1 GMIP EPHA8 UBE2T COL26A1 PCSK1N SPINT2 CNTN6 ADD2 FAM3D RBP5 AGAP2 MAL IL1RAPL1 LYPD6B MYOCD CLIP3 EPHA3 SDR16C5 GGN GPRC5C PGLYRP3 CAVIN4 OLFM2 CHRNG ADGRF4 ADAM23 RBP1 COL2A1 CIMAP1D FOXJ1 ZP2 KLK11 MYH8 TTC22 HOXA11 CASQ1 PLAAT1 MFAP3L DUSP1 TMEM154 RASL11B RSPO1 LBP NPY ZNF843 SLC16A13 DTX4 CDH15 LRRC30 PLCXD3 SECTM1 SH2D5 MYO16 TRIM69 LGI2 DYTN CTHRC1 CPA4 NNMT ALDH3B2 FAM178B CDH19 CALHM3 POU2F3 CNMD PITX1 NCCRP1 ATP12A IL18 PITX3 TTN CDKN1A S100A14 KLRF2 KCNG3 SLC16A3 PGAP4 WFDC1 JUP FBP2 RAB27B ST6GAL2 HSPA4L FN1 HCLS1 C1QC SLC45A4 SACK1G FCGR3A KLHL41 COBL GJB4 MFSD2A PSD2 SLC35F3 TACSTD2 SERPINA12 MYBPC3 NLRP6 SHISA4 HTR1B NDST4 C19orf47 GRIP1 LSR TMEM38A GALNT8 RGS20 CRABP2 NKAIN4 LCP1 TNN EGR4 EYA2 LY6D CHI3L2 REEP4 KLHL40 FGF13 WIPF3 RSPO3 SCNN1B GJA3 MEX3A CHRNA9 EPYC LTBP2 GPR171 TNFRSF8 LTA SERPINA9 ADTRP COL4A3 RIN1 ACE2 WFDC5 GJD3 WNT4 RAPSN LRAT PLA2G4E SLC34A2 POU2F2 USH2A EPHX3 TREM2 TNNC2 ARL4C CFAP300 ZNF530 DHRS7C NRN1 CMTM5 PAPPA SLC9A3 MALL KRT1 LY9 DES ADAM28 ACTA1 CDH4 CKS2 ODAPH RPL3L TNNT2 TMPRSS13 RSPO2 JAKMIP1 GNG4 AMH PNLIPRP3 DNAH11 ZNF385B NPAS2 YIPF7 ETV4 SCN3A TMEM130 CSRP3 MS4A4A PTPN7 FAM184A CORO1A CCL1 ITGB6 SGPP2 SH3BGR PKLR RDH12 PLAAT4 POF1B P2RY10 MGP AWAT1 ITK CST6 CEMIP DRC12 KCNC4 EPHB3 GFY CTLA4 RTN2 LTF GZMK TMPRSS11A CA2 DENND1C KLK1 EDIL3 SCN5A KCNS3 COL10A1 RASSF2 KCNG1 TMEM45B MYEOV SFRP4 ANKRD37 KRT4 HSPB8 MYADML2 CARD11 CDH11 WT1 CLEC11A FABP7 SAMD3 P2RY1 FGFR4 RUBCNL MYO1D SERPINE2 TLR1 DUSP26 DYRK1B TRDN NGEF BBOX1 IER3 SP5 CX3CR1 SPINK5 HLA-DPA1 GAS6 CD300LD CXCL10 NREP GSG1L TUBA4A FGF6 MSS51 SV2C SH3BP1 TEAD4 REEP2 FRMPD3 SLCO2B1 TRPM8 LRRTM1 NPFFR2 NFAM1 TEKT5 HGF CD3G HS3ST3A1 ARHGDIG ASPHD2 FLRT2 CDCP1 C1orf116 RAI14 AGT SLCO2A1 ADCY2 KCNE4 SNAI2 ADAMTS6 MROH6 HHIPL1 KLK10 TRHR MEGF6 THBS2 CNKSR2 TNFRSF11B RUNX1 DRAM1 SEC14L5 SERPINA3 EHF ABCC4 FXYD3 CDK5R1 PLA2G2A PTP4A3 OLR1 PLEKHA6 CYSRT1 RNF43 CACNG6 MAP3K7CL ABRA AK5 LMOD3 KIAA1549L NXPH2 MARVELD3 IFNLR1 OCLN SRL GDPD3 KLHL38 TLR10 CRLF1 TMEM145 MYOZ3 CBLC TAFA1 GDPD2 DOCK5 SDR9C7 ETV7 SLC12A8 KIF26B GRIN2A MZB1 KHDRBS3 OPRK1 GPX2 TRPM6 PKIA RRAD MEGF10 IL12RB1 LTB4R2 MYPN TREML2 CCN1 NRTN DLG2 GRAP2 MAG KRT77 MXRA5 MMP3 MYL11 ADGRB3 CACNB4 OSBPL6 CXCL13 A2ML1 SMPD3 SALL4 GCA MB MPZL2 PF4V1 TNS4 SLIT2 PSD CD226 AQP9 PSMB9 PAX7 GNG8 TTK PRSS27 IL7R TFAP2C CHRND SMIM5 DCLK3 GRAMD2A RGS16 TMPRSS4 PPM1J SBSN ARMC12 SYN1 CAPN14 POSTN RAB15 TGM1 IL17F SLC35F1 MN1 UPK1A COX6A2 MYO18B SEMA5A TMEM59L ABHD17C CDH1 CRYM LRRN1 PSAT1 NRAP MYF6 PHKG1 PRRG4 LBH WNT3A DUSP9 UPK3A ADGB ANO9 SIRPG MAP3K9 TMEM200C SLC34A3 INHBA TRIM46 PLA2G4F MYH6 TC2N CHN1 NDRG2 MYOZ1 ART4 RUNX2 AIM2 CATSPER1 CLEC3A RNF225 RIPK4 CXCL1 DKK1 SERPINB12 ACHE IL22 IL6 COL4A4 INSC MROH5 DOCK10 ADAP2 PGPEP1L KRT14 CAND2 FCGR1A PI3 HSPB1 PRKCB PRSS57 CASP14 CSF2RB GNA15 LBX1 GRHL3 COMP WNT3 SLCO3A1 PTGS1 CLIC3 CFAP46 RAB25 PLEK2 SLC13A5 CD3E ADA2 GASK1B HPCAL4 CNTNAP2 C17orf107 IL1RN ELOVL2 CASQ2 PRTG SMTNL1 EPHB6 NALCN PIK3C2G COL20A1 EBI3 ATP1B1 EEF1A2 HJV BICDL2 ATP1A4 CD300LF CCL11 AQP3 HOXD10 AVP CEACAM4 IL7 BBC3 WFIKKN2 IRX6 RAB3D TNIK IGSF11 SGCA CLIC6 LCTL CRHR2 UGT3A1 SLC5A1 CALHM6 SSTR5 OXT TRIM14 MYLK4 CXCL11 ACER1 BAX PDLIM7 ATP2B3 GRB7 BLK PLXDC2 CALHM5 KHDC1L EYA4 ZMYND15 RPTN LRRC38 LMOD2 RTP4 CD8A JPH2 LAIR1 DUSP29 RASSF7 CLEC2D PGF EGFLAM SLA DRD1 SLN ELMO3 CD48 OASL ST14 BEAN1 CXCR4 CLDN4 NOS1 COLEC11 SERPINA1 EPS8L1 TMEM79 HCK FGF11 COQ10A KLRG2 MCEMP1 C1QA SLC38A4 PHYHIP CHEK2 ZBP1 F3 TEX50 C12orf75 TRIM72 H2BC18 EMILIN3 SMIM29 RAC2 FRAS1 MYOZ2 KANK4 LOXL2 DRC11 KRT15 C6orf15 TPRG1 HLA-DOA GRIK4 SLC4A8 DRP2 CDH3

Column: 13238_2020_740_MOESM2_ESM.xlsx-Stomach-Gene_Symbol
Caption: Supplementary material 2 (XLSX 1913 kb)
Genes (319): CHGA SDR9C7 ASAH2 ATF3 TLX2 RASGRF1 GPR25 UNC13D S100A2 HPDL ZC3HAV1L TFAP2A STXBP5L PCDH8 EEF1A2 SMAD9 BRSK2 RBM20 KLHDC8A ZCWPW1 PLEKHH1 EBF2 ERMAP MREG LRRN2 CFAP263 MARVELD3 KRT17 CHST9 FABP3 PGBD5 ENC1 EBF3 DNASE2 CYP24A1 EIF5A2 DNAJC12 GRM8 PAQR5 LY6D NKX2-2 WIPF3 CXCL14 CASR GDAP1L1 ESRRB CCDC85A TM4SF4 CPB2 AIRE RNF212B KCNJ5 ENPP3 SV2C TRIM9 CROT CPLX2 BEND3 BMX JAG2 C9 CCN1 KIT FGD4 CSMD1 GLOD4 CYP2E1 CHAC1 ZNF385B ST8SIA6 GPC3 CBLN4 CALCB CACNB4 DUOX2 GRAMD1A PTPRN ITIH1 RAPGEF4 EMILIN3 LHX6 ERVFRD-1 CSTA TTLL6 ELAPOR2 OPRK1 HLA-DQA1 MAFB DDX21 AFP TTK AMBP MAB21L1 HAVCR2 RAB42 WDR97 ACER1 ALDOB ETNPPL CD177 PATL2 ENTPD3 CNGA3 SLC30A2 KRT4 NR4A1 HAMP HK2 NPW SLC60A1 PTPRZ1 CDYL2 TIMD4 FST EGFR SCGB1D4 SEMA3G THBS4 LY6H TMEM151B PTF1A ADH4 DNAH9 GTSF1 A1CF TRIM66 LRRC38 ASGR1 TMEM100 FRMD5 CDK6 AP3B2 ATP11B SYT5 LRRC4B RNLS PTPRT UNC5A CELF3 SLC25A34 SLAMF9 SYT13 IGFBP1 ESRRG KLHL11 LRRN1 FOLH1 PHOX2B TEX50 BTNL9 SOCS3 CACNA2D2 PADI1 HOXD1 PCSK1 DLX4 AQP8 CLCNKB ZPBP BEST1 ANK3 GIPC2 IL12B SERPINC1 HS3ST3B1 MUSK PPARGC1A MUC22 LRATD1 MLF1 SLC7A1 TRPC5 SIK2 C6 LRRC18 CDK5R2 LRG1 CLIC6 GCNT2 APOA5 INSYN2A SYT10 ATP4A SERPINI2 CFAP161 SELE SHCBP1 TPH1 NKX3-2 KANK4 A2ML1 BRINP2 FAM184A TMPRSS6 MALL RNF152 ME3 SLC16A7 SH3GL2 ATP1B2 TAT PELI2 KCNJ1 GPC4 CCDC62 ADGRA1 ZNF229 KCNJ2 SLC7A5 DHRS7C KCNQ1 JPH4 UHMK1 ZNF415 AGT TFR2 CTSC SPATA22 ENDOU MGARP DOK7 DNASE2B CXCL8 SLC9A3 RAP1GAP2 PCSK2 HAO2 CAPN14 GPR158 MROH5 NT5C1A ALDH1L1 ZNF695 SLC27A6 MPEG1 CD5L HECW1 SERPIND1 PGM2L1 CLEC4G AKAP19 MSTN FGF21 LIPM COBL PENK PAPPA2 CPS1 FRAS1 PDE7A TMPPE BMPR1B PLIN5 RASGRP1 ATP4B PKP1 FOLR2 DUSP4 SHISA6 KDR AQP4 SLC6A17 ADM2 ELOVL7 CLDN4 SHISA2 CELSR3 LSM11 PRX HRH2 MYBPC3 H2BC18 F9 TAFA2 RAB39A KIF1A MYRIP FHDC1 SLC26A7 NBEAL1 RTL5 ASB10 HEY2 EGR1 MAT1A CACNA1B ANKRD29 SLC18A1 SOX9 SLITRK4 ITIH2 SMIM38 RGS6 FAM222A STS LDLRAD2 PPARA NLRP6 SERPINA7 WNK4 HPX CSMD2 AZGP1 TFAP2C FAM162B PLVAP OLFM3 TCN1 PKD1L3 ALPK3 BAIAP2L2 CPM NR4A3 NDST4 MSR1 RRS1 TEKT5 PIGZ PHLDA1

Column: 13238_2020_740_MOESM2_ESM.xlsx-Stomach-Gene
Caption: Supplementary material 2 (XLSX 1913 kb)
Genes (314): FST TAT ENPP3 ZNF695 BRINP2 PAPPA2 ERMAP FAM184A PGM2L1 PELI2 SELE DNAJC12 SLC30A2 ASGR1 HEY2 CACNB4 ELOVL7 GDAP1L1 JPH4 TMEM100 AQP4 CHST9 KRT17 RTL5 LY6D MARVELD3 SLC7A5 SERPINC1 EBF3 NKX3-2 JAG2 DDX21 KCNJ2 INSYN2A CPS1 CDK5R2 EGR1 SYT10 ZCWPW1 LRRC38 EGFR LY6H CFAP161 WIPF3 DHRS7C SERPIND1 SOX9 BRSK2 FABP3 ESRRG S100A2 KDR GRM8 TMEM151B PENK ST8SIA6 TPH1 UHMK1 DUOX2 SLAMF9 RAP1GAP2 PKD1L3 HECW1 PIGZ FOLR2 CPB2 TLX2 BTNL9 SERPINA7 KANK4 NLRP6 ATP1B2 A2ML1 DNASE2B AKAP19 KLHDC8A CCN1 APOA5 FAM222A CLDN4 SYT13 CELF3 ZPBP ENTPD3 SLC60A1 MAFB CXCL8 SHISA6 TEX50 CALCB MGARP CCDC62 ANKRD45 PHLDA1 ZNF415 RNLS SLC25A34 ASB10 ANKRD29 SIK2 FRAS1 TMPPE RRS1 FGF21 HS3ST3B1 ANK3 PTPRT TTK NR4A3 ITIH2 CROT ADGRA1 CYP24A1 KCNJ5 ITIH1 SLC6A17 FOLH1 LIPM SLC9A3 TRIM66 ATP4B SLC27A6 ASAH2 MROH5 AQP8 CTSC MAB21L1 ZNF385B MYBPC3 ZNF229 MSR1 CSMD1 EBF2 ACER1 SPATA22 LRG1 PTF1A KIT IGFBP1 ERVFRD-1 STS NT5C1A LRRN2 MUSK TFAP2A GLOD4 TIMD4 SOCS3 RGS6 F9 GCNT2 KRT4 PDE7A TCN1 SLITRK4 SH3GL2 ALDH1L1 GPC3 CLIC6 KLHL11 FAM162B PRX HAMP CD5L SERPINI2 DLX4 GPR25 SLC16A7 MREG BEST1 DNASE2 LRRC4B PCSK1 CHAC1 SV2C NDST4 RAPGEF4 CPLX2 TRPC5 PLIN5 GPC4 WNK4 C6 GPR158 AIRE H2BC18 MYRIP AFP ATP4A PATL2 CXCL14 TFR2 CDK6 CNGA3 TEKT5 KIF1A SLC7A1 PCDH8 ALPK3 LRATD1 SMAD9 BEND3 HPDL GTSF1 CFAP263 CCDC85A AP3B2 AGT KCNQ1 RNF212B PPARA GIPC2 SLC18A1 STXBP5L CLCNKB FGD4 HRH2 RNF152 PPARGC1A CELSR3 LSM11 CSTA SYT5 TMPRSS6 PGBD5 CASR NR4A1 RASGRF1 PTPRZ1 UNC5A MALL CYP2E1 BAIAP2L2 RASGRP1 GRAMD1A ETNPPL ZC3HAV1L WDR97 AZGP1 LHX6 TFAP2C EMILIN3 NBEAL1 MPEG1 CPM OLFM3 CAPN14 ELAPOR2 UNC13D ATP11B PTPRN RAB39A ALDOB PLEKHH1 PADI1 EEF1A2 TRIM9 CHGA HPX DUSP4 HOXD1 HAO2 ME3 LRRN1 PLVAP AMBP COBL PCSK2 HK2 MSTN ENC1 NKX2-2 BMX FRMD5 BMPR1B CLEC4G KCNJ1 MLF1 CBLN4 SHISA2 THBS4 SEMA3G C9 SCGB1D4 CACNA2D2 TM4SF4 MUC22 DOK7 LRRC18 FHDC1 PHOX2B ADM2 EIF5A2 OPRK1 HAVCR2 ESRRB TAFA2 SLC26A7 ADH4 PAQR5 MAT1A IL12B SDR9C7 DNAH9 RBM20 CSMD2 TTLL6 ENDOU PSAT1 NPW CDYL2 LDLRAD2 ATF3 PKP1

Column: 13238_2020_740_MOESM2_ESM.xlsx-Spleen-Gene_Symbol
Caption: Supplementary material 2 (XLSX 1913 kb)
Genes (473): TSTD1 PIK3R6 CCL20 NOTCH4 HOXA7 CHL1 SCN7A OPCML CCN3 ABCA9 CCDC175 CAPS2 SFRP1 AZGP1 MAP3K6 HES4 APOB ADCYAP1 DMGDH DLK2 FCRL2 FAM9B AMH NIPAL1 SFTPB RILP AQP7 PATL2 LPIN3 ADAM11 C5 ADARB2 DPT RHBDL1 CXCL1 WNT10B HOXA6 ADGRF3 ABCC6 PDK4 UBQLNL TAC3 MEOX1 KANK4 UPK3A SPACDR PSD2 SSTR2 CELA1 GALNT9 BHMT TBX10 CAPN11 GPR17 DDN PCSK4 DOC2B ESPN HOXD3 SLC4A9 COL20A1 GPAT2 SPACA6 CYP2E1 SLC16A8 EFCAB5 ERMAP MIOX VWCE SULT1E1 TOGARAM2 IZUMO1 H2BC3 WNK3 RNF32 CA4 LCAT GFRAL FAAH2 MYCBPAP RSPH4A CCDC188 SHD PCK1 MYOC AOC2 GLYAT ITIH2 MMRN1 LKAAEAR1 PYY B3GNT4 HOXD10 OR2B11 ADGRD2 SBSPON BRSK2 CEACAM20 PLS1 REM2 PALMD GTSF1 ALB HTR5A TOMM6 PAEP FAM184A SLC25A18 TBX18 LIPC BMP7 ROBO3 TTK C1QTNF12 TMEM52 CEMIP JPH3 CCN1 TMEM178A CHAD SLC7A9 GCGR PFKFB1 TNNC2 OSTN SLC23A3 FCRL4 CA6 TEX22 TH STK32A ESR2 ELAPOR1 DNAH17 DYNLT2 TEX12 ADGRF4 DMKN KLB SCAND3 MPP4 APOA2 CFAP73 CCDC17 RNF212 ARMH1 AANAT PDIA2 CCL8 SHCBP1 TNF SYTL5 AIPL1 SLCO1A2 CRB1 KCND1 NCAM2 GALNT15 RTP1 EDA2R CASQ1 C13orf46 OVOL3 TNNT3 SERPINB7 TBX1 PDE6C CATSPERQ LRTM2 PTPRZ1 MLPH OPRL1 NOVA1 ANKRD24 SLC23A1 PRSS21 TBX6 ZNF804B GRIN1 GNG4 CTRL SOX15 SLC38A4 TNFRSF25 MGAT5B MROH2B BAIAP2L2 AP3B2 RCVRN AQP11 SCUBE1 KCNS1 USP50 GRIA2 NRBP2 GRIK2 KLC3 FRMD3 NR5A2 GUCY2D GNRH1 ATP1A4 ACVR1C SEZ6 SLITRK2 TSPOAP1 IDO2 KCNAB3 GIPR ADGRB1 TF GHRL NNAT THEM5 CPLX3 RPS6KL1 IL20RB GABRE TMPRSS6 TLL2 ENPP7 ADM CXCL2 GNG8 BTN1A1 JCHAIN CCL17 KLKB1 CHRNA10 VWA3A CIMAP1A MICALL2 IL17F HIF3A LDHD AJM1 AGER LIPM HCN2 GABRD APOA1 TNFRSF10D PLIN1 MEIG1 ETV3L FRMD1 WDR97 HRC GCK XKR9 IRX3 PENK TREM2 NRK MEOX2 IL6 SHISA3 FOXC1 CYP46A1 GLI1 SP7 INHA ANO9 TTC9 EBF2 SEC14L5 SPMIP8 TRIM66 SLC13A3 RSPO3 NKD2 UNC45B RSRP1 EXPH5 TGM4 ADAD2 COL6A6 WNK4 SLC25A41 GNB3 IHH BAAT GDPD3 HOXC9 ZYG11A ENPEP CCDC159 FGF22 TCIM OSR2 TNNI1 H2BC14 PLG RSKR ZSCAN10 HSF2BP KRT20 HSPH1 CPT1B NR4A1 RHOXF1 IBSP SLC6A1 CCL19 VWA3B LCN12 MSGN1 LRRC36 STAG3 SLC25A34 PPEF1 LAMA1 PLD6 PLCXD3 CELSR3 CEL HOXB8 TMEM82 EBF3 HOXC6 NALCN SLC10A6 C20orf96 CRISPLD1 PTCH2 CA12 C19orf84 OR4E2 FMO3 GPIHBP1 TMEM233 FGF10 TTC36 FXYD6 LBX2 ALDOB SELE EVPL TCF15 ARTN MT1F GNAT3 TPSD1 WDR49 LEPR RGS11 TXNDC8 CALB1 ENPP3 RGS4 PLEKHA7 DRC11L C1orf56 ST18 DNASE1L2 CACNA1B CFAP46 MRAP2 PLEKHS1 RFLNA DISP3 MS4A2 CPNE9 F12 PLPPR3 ARHGDIG TRPM6 HLA-DQA1 TMEM89 CRABP2 CDH19 PLA2G2F TMEM145 CCER2 VAMP1 CCDC183 CAPN9 TBX20 NLGN2 LRRN4CL ANO8 LIN28A P2RX2 FDCSP SPON2 PIDD1 SDS NPFF PTPRU ADIPOQ TECRL ANKRD55 SLC26A7 DKK1 TAGLN3 KRT85 GPT RBP4 C11orf42 LGALS4 F7 TIMP4 CORO6 PLCH1 SPAG8 CFAP90 INSL3 SLC12A1 SDC1 NUTM1 PGCKA1 ITPRID1 TNNT2 CYP2B6 PLEKHG4 SRPX RAP1GAP GALNT16 ZDHHC19 BEGAIN PLPPR4 SPATA22 MASP1 SIX2 SLCO1C1 B4GALNT3 EPHA5 APOBEC3A NOXA1 SLC12A5 PLCH2 ERVFRD-1 HSF4 TRPM5 FAAH OTOF VEGFD ABCC8 SHISA8 CIDEA FOS SLC9A3 CLDND2 BMAL2 CRYGS H2AC14 DQX1 FST GPER1 SERPINI2 OTOS H2BC17 PLIN5 CA14 SLC6A7 AQP4 LY6K SYT14 DPEP1 ENTPD2 PDE6B ASAH2 NIPAL2 ADM5 MTMR7 TPPP3 BNIPL NTN3 CYP2J2 CDK3 KCNQ3 SRMS CATSPERG
